Source: Rummagene, which extracts columns of genes from supplementary tables. Genes are given as human symbols even where the study used another organism, and not in the table's order.

Genes (6): B3GNT3, C1GALT1, GCNT1, POC1B-GALNT4, ST3GAL1, ST6GALNAC1
Column: rev_supplementary_document_glycobiology_cwaf035.pdf-0-Reaction

Genes (5): B3GNT3, C1GALT1, GALNT1, MUC1, ST6GALNAC1
Column: rev_supplementary_document_glycobiology_cwaf035.pdf-5-Name

Paper: PMC12199699
